Paper: PMC5113023
Source: Rummagene, which extracts columns of genes from supplementary tables. Genes are given as human symbols even where the study used another organism, and not in the table's order.

Column: v1.xml-Table_1-Symbol
Genes (13): AMFR, EFNA5, WNT11, GNA12, SAFB, ABHD2, UFM1, DCUN1D3, GLIPR2, GPC1, ELOB, MYOF, DDX20
